Paper: PMC10888129
Source: Rummagene, which extracts columns of genes from supplementary tables. Genes are given as human symbols even where the study used another organism, and not in the table's order.

Column: genes-15-00145.nxml-Table_1-Gene
Genes (7): TOX3, KRAS, MRTFA, CASP8, ZNF577, GCKR, IQGAP1
